Paper: PMC7935909
Source: Rummagene, which extracts columns of genes from supplementary tables. Genes are given as human symbols even where the study used another organism, and not in the table's order.

Column: 42003_2021_1829_MOESM5_ESM.xlsx-Data_S3A-Unnamed_2
Caption: RNA sequencing was carried out from a lung biopsy from juvenile macaques (n = **3**)  Supplementary Data 3
Genes (962): GULP1 GSTM3 SRSF2 MAPRE2 ZCCHC10 CCDC90B TMEM45A WDR54 FASTKD5 APIP GPN1 ENPP4 NUP107 CTSG PRCP VPS25 MRPL42 LDHA LRRC66 ZDHHC15 PMPCB TSG101 TEX30 MIA2 GLUL PAIP2 UNC50 ADGRF1 SERPINB5 SNAP23 RSAD2 MGST3 SRP54 CD164 SIGLEC10 HIBADH PTGS1 ARL3 CASP3 ORC3 MRPL45 DHRS9 ENOSF1 CHI3L1 UBE2N DPH2 GLB1 EDEM2 PSEN1 CFH C2CD5 DHX15 ZBTB6 ELP5 CHMP5 CAT ZNF230 TTLL9 N4BP2L2 MRPL35 SPOCK3 SLC25A20 PRKAA1 CBLN4 TPK1 BZW1 MC3R TBC1D23 PDE4B TMEM267 HSD17B4 RPP40 CCNC TIGD1 SLCO2A1 FASTKD1 ADGRE1 G3BP1 TRIM22 KIT LEPROTL1 ATP6V0E1 SDHB RIOK2 PEX3 SARS1 ATP6V1D RBM45 C11orf16 ASPN PAAF1 KLRF1 VPS45 PDIA6 CCRL2 PLEKHG7 TSPAN31 IL1RAP PPWD1 NCK1 GLA SSBP2 SFRP4 VDAC3 NARS1 IRF2BP2 NMD3 UBA3 ECHDC1 IL33 FAM20B VDAC2 RNF4 TMEM97 CLK1 DUSP11 TMEM230 TMEM100 SLC35A1 ARL6IP5 SELENOK PSMA3 S1PR1 TXNDC9 SCAMP1 LDHB ATP5F1C ACSL5 TEFM HAT1 GABARAPL2 GTF2H1 LYSMD3 MAOA TRAPPC6B TBCCD1 ABCB7 CLEC5A CD44 MRPL15 PSMC2 SMPDL3A MCCC1 DNAJB14 WDR75 TMEM216 CLEC4A MEPE ORC5 DLD TMEM128 PLSCR1 COPS7A VSTM1 TMEM254 SAR1A SUMF1 RPN2 HBP1 TCEAL1 COMMD8 VMA12 RNF34 GABPB1 COX11 SELENOT HSD17B11 ACTR6 TMEM101 PROS1 BET1 PIGK HACL1 CYYR1 HEXA RPN1 CDK7 RHBDD1 COPS2 AMN1 PLPP1 UMPS TGIF1 PCNA CBR4 ANXA7 GDI2 ACVR1 PRPF18 HDHD2 COPB2 MYNN ATG7 ZNF805 P2RX4 TATDN3 TAF9 ARHGAP25 SEPTIN2 CLIC4 GABRA5 ENPP5 PIGR SLC35A5 GLCE NDC1 JKAMP DYNLT5 TSFM CAPZA1 SPCS1 SOAT1 GSTA1 C4BPA OSER1 CLK4 ENTPD1 TVP23B FERMT1 ACTR10 CISD2 CTSL MED21 GRAP LRIF1 ATP6AP2 RNF41 GIMAP4 TOM1L1 PPHLN1 NGDN MPZL2 STAMBP CNST ARFIP1 PTCD3 ADA PSMD13 TMEM138 STT3A RBM7 SNAPC1 PEX2 FGL2 C1D COQ10B NECAP1 POLR2C IFI44 SDHD ALG5 MRPL49 FCGR1A CD101 F8 CD96 SMU1 KLHL41 INSIG2 LYZ FBXL5 SGPL1 MAD2L1BP HSD17B12 TM2D1 DMAC2L GRPEL2 ASNSD1 CHST15 SDHAF2 FARSB TMEM71 TSPAN6 TFAM MTM1 CCDC126 SACM1L SOSTDC1 TEX26 CTH CLP1 IKZF5 OSCP1 CYP20A1 FUT1 NDUFB5 FCGR2B ARHGAP18 LHFPL1 TMEM50A GNAI3 ESAM NSF SIAE XG PYCR2 FASTKD2 SNX5 LEPR RAP1B PDCL POLR3F MAT2B SCPEP1 SLC50A1 TMEM50B COQ3 NOL11 OSTF1 NPM1 RALB SLC38A6 PDGFD GGCX ATXN10 YIPF5 PEX11A CFAP20 AASDHPPT RIOK3 RPL7L1 DERL2 KLRD1 UTP4 CSNK1A1 SPCS2 TMED10 BTD SRSF7 ALOX5 DENND10 MMADHC CCNH OAS1 ANGPTL5 RAE1 GCA CAP1 TMEM18 ZNF214 COMMD10 SDF2 ETFDH COPS4 NIF3L1 TNFSF18 ACTL6A CCT5 CD200 IFT70A GPR34 GON7 TAF7 TNFRSF11B BTN2A2 NDUFB3 GLIPR1L2 JAGN1 COPS3 GUCA1B ENDOD1 PECAM1 HMGN4 TSN WARS1 DECR1 SPOP GTF2H2 ECD POLR2D VTA1 GOLT1B AP5M1 GIMAP6 AIM2 SLC31A2 SELENOF CRBN PRPF4 MTHFD1 WDR44 ZNF224 ZNF701 REEP5 MTMR6 ARMC1 CALR3 RPF2 NDUFA9 EMC2 PTAFR AGTRAP GOLGA7 ALKBH5 CAMP STRAP PLIN2 CITED1 FBXO8 RAMAC KLHL20 SERPINI1 ZMPSTE24 EOLA2 TFIP11 CLCA1 HNRNPK ALG11 ZNF571 SKIC8 SMIM15 EPM2AIP1 TMEM68 CLDN10 PCCA PIGB LMO3 SUCLG2 PGGT1B NQO1 TMCO1 UBR7 ATAD1 HSBP1 OCIAD1 METAP1 TBC1D15 RNASE4 ANAPC5 ARL1 SLC27A2 EIF3E HNMT EIF2D TAF9B HSF2 PLK4 GOLM2 PPT1 LMBR1L COPB1 GEMIN2 SGCE TYW2 MARS1 GABPA WDR12 LHX8 SLC40A1 FBXO36 KDELR3 MUC15 SERPINA5 RDH11 CD300LF APH1B RAB30 ZBED8 GET1 TXNDC15 OSBPL6 KLHDC1 NKIRAS1 BTBD10 ZNF671 ARL4A LAMP2 SEC22A TMEM106B CIMAP3 DIPK1A CPSF3 SRGN EIF2B3 TMEM35B CIAPIN1 RPUSD4 GTF2B NME7 ARRDC3 SERPINB7 PSMA1 POGLUT1 MED4 MAMDC2 C5orf15 SEPTIN7 CLIC1 PLAT ABHD5 RBM48 ZNF207 PLRG1 CRYZ DDC ZNF684 HACD3 MYBPHL B4GALT3 ZFYVE21 IGFBP3 BCHE SLC2A3 TMLHE THYN1 TUBE1 TMED2 LCP1 ERMARD DCLRE1A CFAP70 RAPGEF4 IFIT3 CDC23 XRCC5 CNIH4 BBS9 ATL2 MRM3 MESD HNRNPF TMX1 SSR1 LYPLA1 COX15 TMEM107 EFHC1 UQCRC2 TRMT10C RBM18 MMRN1 ITGB1 TFB2M RBM22 GCSAML CASP12 FAM221A MRPS31 RIT1 LIN54 APP LURAP1L STOM FPR2 DCN SPTLC1 AKR1A1 CDH26 HADH IMMP2L NIPSNAP3B AP3M1 TGFB2 OLR1 TMEM91 ADIPOQ MR1 PRORP POLR1C NRBF2 TMEM87A SNX2 KLF10 SLCO1B3 CCND3 HADHB MSH2 MTAP BLZF1 ZNF566 PEX11B ZNF7 GCNT1 ELOVL7 ZDHHC6 SLC25A51 H2AC6 CD40 RCHY1 ZNF83 CDC42SE1 KCNJ2 WDR33 SPARCL1 MSMO1 AGA OMD MIS12 TBPL1 MRPL47 AEBP2 PCMT1 MDH1 GLT8D1 GOLPH3L TRMT11 GNPDA1 RMI1 TCP11L2 CLNS1A COQ6 SCFD1 CLEC12A CGRRF1 PGK1 CLDND1 HERPUD1 EDNRB SLC25A43 LBR ZNF410 TMEM41B MRPL32 ERAL1 TFPI MMUT CD46 G3BP2 NME9 TANGO2 ACADSB TMTC3 ADAM10 RAB33B IFNGR1 FRZB CDS2 LXN IDH3A NHLRC3 TAF12 ARIH2 ZNF322 GFM1 PMS1 HMGCR ZNF841 HCFC2 MANEA PSMD10 HSPA14 ZNF614 IFNAR1 ENPP2 EXTL2 NPY1R SNAPIN SINHCAF CALHM5 XRCC4 KLF3 HSDL2 SLC33A1 VPS29 RABEPK FASTKD3 ABT1 GPN3 MEIS1 ACVRL1 YPEL5 DDOST M6PR CFAP52 GJA5 PHF5A EAPP BMX NDUFAF1 DNAAF1 FAM32A ATRAID TSPAN2 ZNF250 UPRT RSU1 CCDC138 SAR1B ACE2 TMEM209 SRP9 EIF2S1 IDH1 AGK CAPZA2 PFKFB4 LAMTOR3 EIF4A2 TRDMT1 EIF4E ANAPC7 IFIT5 SS18 TAF1A BUB3 TSNAX TMBIM6 MAGEH1 GBP7 TMEM218 STX3 EMCN ORC4 FSTL1 TTC5 MRPS23 SUCLA2 TM2D2 INTS13 CASP6 ALKBH1 OSTC PSMA5 MORF4L2 MTFR1L TCP1 TBK1 HBS1L ERO1A CLEC3A PNRC2 UFD1 CD58 GHRL ZFP82 SLC38A2 PSMD6 NONO HTR4 RPP30 ARHGDIB HSPA8 FGF7 ELOVL3 TXNDC12 EIF4A3 SPCS3 SIRAL1 ERLIN1 TNFSF10 NUP37 TMEM11 ADGRF5 MTO1 CD200R1 LRRC4C TMEM38B ABI1 POGLUT2 TP53INP1 TM9SF2 TM6SF1 ATG16L1 HSD11B1 ZNF416 PDIK1L TLR1 KBTBD3 BCAP29 LYPLAL1 DEGS1 SLAMF6 CCNT2 COMMD7 CNIH1 NDUFA5 ZNF620 FZD6 NPTN AIMP2 TIMMDC1 RBBP4 CCNG1 PDCD10 ITM2A CPQ PTGS2 GFM2 COA1 ODR4 AGPAT5 TRAT1 PUDP MEAK7 C2orf42 ZNF345 DDX47 PIGF PPARG TMEM140 APMAP CCL11 AP3S2 ARF4 SEC22B NTPCR KDR FBXO3 TIMM17A CEPT1 ZNF749 ARMCX6 SPATA17 UGP2 CSGALNACT2 THAP1 NAIP INTS12 RBM4B SYPL1 RNF114 MRPL39 TIMM21 CD36 CTBS OAT PIGG DERA INIP RPA2 ADGRL4 THAP6 TRMT61B PTHLH MICU1 DHRS7B MTERF1 DMAC1 SH2D1A PRDX3 TEK LEPROT APTX STXBP3 CCNDBP1 RERG ARMCX1 ABCG2 FGFR1OP2 SARAF SDCBP MAGED2 IFNAR2 C1GALT1C1 ZBTB3 FAABTP MCEMP1 ACADM MRPS18C EMC7 RAB11A ELK3 TMEM234 TMEM236 ANKMY2 CTSO LTA4H MDGA2 TAPBP CYP26A1 MDH1B CCDC160 ZNF146 PUS3 ERGIC2 LMBRD1 TSC22D1 MFSD11 FAM120B HINFP ZNF627 SH3BGRL2 TMX2 DNAJB9 IFI16 PIGH DAZAP2 STK3 HPGD ETFA IRF2 SLC66A3 ILF2 EED LRR1 ZNF577 HSPA13 CD59 BCAS2 TRIM6 TREM1 ABCA12 CDCA7 MYCT1 WDR93 RPE FCF1 CEACAM8 TEKT1 CNBP CNTNAP2 ASTE1 B2M ATP6V1B2 ING3 ZNF350 DHRS7 TMEM116 ETFRF1 SDHA VPS4B TRIM32 NUP85 COMMD9 PARP2 LTV1 NUP35 UBE2Q2 HMGCLL1 FRY ELF1 PSAP ATP6V1C1 SMNDC1 TM2D3 PRELID3B DNAJB6 EXOSC8 VPS26A TMED4 NSL1 PAK1IP1 LRRC40 RNFT1 TMEM59 CALU ALOX5AP PIP4P2 COPS5 GEM CNOT8 ILK KANSL2 MORC3 ERI3 HCRTR2 RNF13 ATP5PB PDE1C UBE2W NCSTN RTCB DCP2 C3AR1 SRPRB CTSS COPS8 SLC30A2 SH3BGRL AADAC PLS3 LACTB2

Column: 42003_2021_1829_MOESM5_ESM.xlsx-Data_S3B-Unnamed_2
Caption: RNA sequencing was carried out from a lung biopsy from juvenile macaques (n = **3**)  Supplementary Data 3
Genes (64): GLA CAMP PSMA5 DEGS1 LTA4H OSTF1 CD58 HSPA8 XRCC5 B2M NHLRC3 PTAFR ALOX5 FGL2 LAMTOR3 LAMP2 PECAM1 C3AR1 PSMC2 PSMD6 CD36 CTSG FPR2 PSEN1 LYZ COMMD9 SCAMP1 CAP1 CTSS MCEMP1 SDCBP PIGR ILF2 ENPP4 ADAM10 STOM RAP1B SLC2A3 GLB1 ACTR10 COPB1 SLC27A2 ATG7 GOLGA7 GCA NCSTN CLEC12A CEACAM8 SNAP23 CHI3L1 DERA PSMD13 CD44 ATP6V1D YPEL5 GDI2 PRCP ATP6AP2 PSAP AGA OLR1 CAT CLEC5A IDH1

Column: 42003_2021_1829_MOESM5_ESM.xlsx-Data_S3C-Unnamed_2
Caption: RNA sequencing was carried out from a lung biopsy from juvenile macaques (n = **3**)  Supplementary Data 3
Genes (157): SLC2A3 CFH OAS1 OSTF1 CD101 TRIM32 TCP1 KLHL41 SIGLEC10 PSEN1 PSAP IL33 PSMD6 NKIRAS1 PROS1 ATP6V1B2 CASP3 FGL2 TLR1 ANAPC5 NUP85 ANAPC7 ATP6V1D SLAMF6 IL1RAP RCHY1 ATP6V0E1 IRF2 IFIT3 SH2D1A SNAP23 CD96 POLR3F CAP1 ENPP4 FPR2 PTAFR ATP6V1C1 CTSG CEACAM8 MUC15 TAPBP CD58 CD44 AIM2 LCP1 APP UBA3 FCGR2B ITGB1 GBP7 EIF4A2 PSMA1 SAR1B PSMC2 HSPA8 ABI1 CD200 RNF4 DEGS1 LYZ LAMTOR3 ACTR10 RNF114 EIF4A3 CTSS TRIM6 MAOA EIF4E CDC23 FCGR1A PRCP POLR1C CD200R1 KLRF1 ADAM10 C3AR1 CD36 NUP107 SLC27A2 RAE1 CCL11 RAP1B RNF34 IFNAR1 UBE2N LRR1 TNFRSF11B ARIH2 CTSL MTAP TREM1 KLRD1 CLEC5A PSMA5 BTN2A2 IFI16 CLEC12A PIGR LAMP2 GOLGA7 COMMD9 FBXL5 ILF2 HNRNPF B2M KLHL20 CHI3L1 NUP37 GLA OLR1 GCA NHLRC3 CD300LF CTSO PSMD10 TRAT1 XRCC5 CAT DERA UBE2W NDC1 SDCBP PECAM1 MCEMP1 NCSTN ATG7 NCK1 ATP6AP2 CD46 SCAMP1 S1PR1 AGA ALOX5 SEC22B TRIM22 IFNGR1 TNFSF18 STOM GLB1 PTGS2 NUP35 CAPZA2 RNF41 GDI2 COPB1 CD40 CAPZA1 PSMD13 CLEC4A YPEL5 RSAD2 TBK1 CAMP LTA4H IDH1 RAPGEF4

Column: 42003_2021_1829_MOESM5_ESM.xlsx-Data_S3D-Unnamed_2
Caption: RNA sequencing was carried out from a lung biopsy from juvenile macaques (n = **3**)  Supplementary Data 3
Genes (1046): NBEAL1 ROCK2 RAB31 ARHGEF1 IL17RA ARHGAP45 ARFRP1 HELLS AGPAT3 MEN1 CDKL5 TNRC6C FLNC POLD1 DLEC1 DPH1 MCF2L SAMD4B DPP9 PTMS WDTC1 FBXL6 RNF130 NIBAN2 ARHGAP21 KRT7 PGGHG PHRF1 HES1 MAP3K6 HDAC4 MYH9 TNFRSF14 SEMA3B PPFIA1 TACC1 AP3D1 APC NACAD PALM TAF3 NPDC1 STX4 CNOT12 FAM174C MGAT4B CSK SPG7 LTBP4 CA11 CATSPERQ SEPTIN9 CLCN7 DAAM2 SKIL KMT2D PURA ARFGAP1 LUC7L RILPL1 TTC3 SHARPIN GAMT IGF2BP2 FAM193B NR2F1 EMID1 EP400 CHAF1A ZBTB7A TPR CCNY DNAJB2 MRFAP1 CLUH PPP4C OSBPL2 TCIRG1 IWS1 COL4A2 NHERF2 RMND5B PCNT PLOD2 REXO4 ZNRF3 KLHL25 ZNF358 MACF1 NDST1 CHD6 STK40 AKAP13 KDM5A NOXA1 PAPSS2 PLEKHM2 TIAM1 SLC66A2 CDC42EP1 MROH1 ANXA11 CCDC112 BRWD3 ZNF668 GAB2 SIPA1 NOC4L DZIP1 NBEAL2 MGAT1 PRPF6 PLEKHH3 HOMER1 PER1 SMARCA4 DBNL MPND YKT6 LRP5 ABCF1 AKAP17A MVD ATP8B2 TAB1 MYO9A BDP1 MAP4K4 LSP1 SH2D3A SHKBP1 PRKAR1B OTUD5 SDF2L1 RECQL5 EHMT2 MAVS SH3PXD2A PGP RFNG C1orf122 ZC3H7B TMEM259 APOE CSNK1E DHX29 FBXW5 ENTR1 COL9A1 SCAP FOXN3 IRF3 EFCC1 WNK1 HSPB1 ZBTB7C SMG5 MKI67 GIPC1 AKT2 LRP3 ZFP36 ATP2A1 PREX1 CLSPN AURKAIP1 PARP1 CALR SNED1 DBN1 GPT SACK1E GSDMD RALBP1 PDLIM2 HMGA1 UBP1 MICAL2 CLIP1 SPOCK2 ASPSCR1 RAB34 NELFB KLHDC4 MAPKBP1 PODN RPH3AL CDK5RAP2 PCNX3 ZC3H3 LUZP1 ZNF579 CABIN1 MYRF STAB1 TULP4 MLEC CD276 LAMB2 RANGAP1 ARMH4 RBM25 KDM4B PACS1 MAB21L4 WWC2 MED13L BICD2 SUPT5H AMOTL2 CEP350 MAP1LC3A DYNLL2 BPTF PTOV1 PLEKHA6 FPGS PMEPA1 TCOF1 AP2A2 MADD SEMA4G MMP14 PALLD DLG3 PRSS22 NR2F6 DSP NIN SLC7A1 SH3GL1 BCL7B DST ABHD12 RPS6KA4 COPRS SIN3B SRRM2 EXOC3L1 KDELR1 KMT2C STK25 TMEM8B ATG2A FKBP10 DPP7 TBC1D10C NCKAP5L HDGFL2 SLC12A7 COPZ2 FBL CXXC5 PDE4A PELP1 FKBP8 EVPL RALY EPHB3 ARID4A VEGFA MFSD12 PACSIN3 TMEM63B RBPMS RB1CC1 BAP1 CDK2AP2 CCDC120 PTBP1 ANP32B RNF213 MMP15 RABL6 CHRD KAZN MORC2 BCL2L2-PABPN1 ZYX AKNA PRPF38B COL4A4 PTPRD ALKBH7 MAPK8IP1 MICALL2 NES CLTB STK11 CUEDC1 HMG20B BAIAP2 TELO2 EEIG1 UNC13D NFKBIA CHPF FBLIM1 GBF1 PPP1R37 FIZ1 INCENP MRPL54 MEGF6 WASF2 DYNC1H1 MACROD1 ZNF276 TBC1D16 TNIP2 ZNF581 GTF3C1 CC2D1A SLX9 HDAC10 TSC22D4 CTIF ARMC5 LTC4S RAB15 PLEKHO1 NXN BRWD1 BCL9L ZC3H6 OGFR ZDHHC1 ID1 FOSB GAK AKT1S1 JMJD8 TFEB IRAK1 KANK2 SPAG9 PXDN MAP4 BAHCC1 CHFR MAF1 RNF216 TBC1D17 OPLAH CDC42BPA PHIP RAB40C SLC38A10 EPC1 PHLDB1 SIRT6 HDAC5 INTS1 ACAP3 COL5A1 BMP1 ATXN2L ERC1 GGA1 TOM1 WWC1 OTUD7B BAD PPP6R1 ST14 CEP250 ELN MVB12A FAM120A LMOD1 ASH1L LIMD2 MAGI3 TOP1MT ATP13A1 CCNK HMGXB4 MOB2 ZNF593 HSPB6 BRD4 YPEL3 RENBP GAS2L1 MPHOSPH8 SH3BP2 PHF14 ARAP1 ZGPAT EIF4G1 TAOK2 SAFB TMIE GOLGA4 NSD2 FAM20C MAP3K5 COL16A1 SLC25A1 CTSD CHMP6 PNPLA6 ILF3 ACIN1 AGRN CCDC9 FOSL2 DYNC2I1 PHF21A SLC24A1 GRK2 SEPTIN8 CYGB KIF1A HNRNPUL1 SNX29 RNPEPL1 STK11IP FAM3A USP48 ATP5F1D SREBF2 SREBF1 LENG8 SSRP1 CHD3 KIAA1217 DYNC2I2 PRR14 FZR1 MIGA2 GPR137 UNC93B1 COL6A2 TRAF7 LHPP CCDC142 CHD7 PPDPF EFHD2 KIF21A NDRG1 FURIN NFATC4 RHOT2 POGK UBE2Q1 TNNC1 INPP5A CRACDL TECPR2 DOHH PLXNA1 IGFBP2 IKBKG TRIM41 CCND1 FBXW4 HIP1R H2AJ KIFC3 SH3BP1 CCM2 CPLANE1 DCXR YAP1 TMCC2 FOXP1 JDP2 ACVR2B SLC22A31 ENGASE KHSRP SVIL ZNF106 FGD3 PRRC2A YWHAH CCNI EML3 FCSK CCDC124 HGS SLC2A8 TAX1BP3 TRABD TEAD1 ADGRL1 TLE3 LMNA KIF5B EIF5B PLPPR2 SLC15A3 ARVCF CENPB RBCK1 RABEP1 ACTN4 ENTPD2 SYNE2 DEK HNRNPU DDX42 SRM JMY ARRDC1 BABAM1 AFF1 ARAP2 RTF1 GABBR1 MYO1F MATK WNK4 MYO5C EPN1 ST3GAL2 TESK1 RAB11B SSC5D BRMS1 UBE2J2 ZNF318 PBXIP1 TBL3 RPL13 PTGER4 UPK3B DGKZ DNAJC30 RFC1 ABHD8 CTDSPL RIPOR3 ARHGAP4 TMEM203 CTSF EIF3A MED16 DMPK LAMB3 PPP1R15A CHCHD10 JCAD RNF20 GAR1 NAT14 TRIOBP DAP CCL20 ACADS JUND C12orf43 IRF7 ZFAND3 AEBP1 ABCD1 RXRA BIN1 AFDN RBM10 NKAP HSPBP1 INF2 SART1 MYO10 SLAIN2 DYRK1B HSPG2 NFE2L1 DMTN NR4A1 VIM UBAP2 ANGPTL6 ANKRD18B MYBL2 PARD3 CDC42BPB SLC12A9 MAGI1 ARRDC2 RIN3 RADIL DENND6B NHERF1 WASHC1 BAZ1B LZTS2 WIPF2 RASSF7 TRIR TRIM56 COLEC12 RIN1 ZC3H18 MAP3K20 LONP1 ZNF598 WDR81 DDX46 MYO1C CSRP1 DENND3 NFATC1 CCDC149 PIP4K2B CD81 TJAP1 UPF3A SMPD4 SRRT SCNN1A MPRIP ZER1 TRADD TUSC1 TFE3 ZC3H12A ZBTB4 GRAMD1A TEDC1 SF1 ARL8A ARPC5L DDR1 PLXNA2 CIC PPM1F CDC42BPG TBC1D22A FAM53B SNX9 HCFC1 WDR55 TECPR1 TNS1 RABEP2 HINT2 LRSAM1 NUCLEOLIN MAZ GRIPAP1 GNA11 SUSD2 EHD1 MORC4 NISCH NCLN TRAPPC5 SPNS1 SETD5 SH3GLB2 TXNDC11 NCDN MED25 KLF9 GOLGA2 GIGYF2 APOM PNPLA2 TSLIG3C SLC12A4 STUB1 MMP23B NT5DC2 COL12A1 YJU2 MPST FAAP100 CLIC5 COL1A2 TLN1 HIVEP3 SUGP2 DNMT3A MAP2K5 QSOX1 BOP1 TOMM40 RHPN1 HNRNPM BCAR1 SUPT6H COL13A1 JOSD2 MYH14 SYN1 TIGAR RBM17 NDUFAF8 ASPG MAP3K11 SNRNP70 NUFIP2 VAC14 HTT SNAPC4 PTPA CST3 HDGF ATP13A2 TDRD3 DIAPH2 MTDH PRKD2 ATG4D COX5A ZSWIM9 AP4E1 EMD ZNRF1 PRRC2C MID1IP1 SELENOO BOD1L1 NCKAP5 AGAP3 SERBP1 CFD DGAT1 PRX NAV1 ALMS1 LUC7L3 KTN1 TNIP1 ZNF219 WASL LARP1 UBXN6 MAP1S ZBTB42 COBL RAB11FIP1 CAMKK2 NOP53 TNFAIP2 GALNT2 DVL2 ABLIM3 SFSWAP PCED1A SCAF1 CCDC85B PGAP6 UBR4 VPS51 NOM1 SRSF11 WWC3 PPM1G FBP1 CEP104 CYTH2 ZNF609 FZD2 AP2S1 RNF10 NTHL1 PGF NECAB3 PLXNB2 AFAP1 NUMA1 DDX54 CCDC88B BRF1 SOD3 AHNAK2 ADCK5 PLEKHG3 SMARCC1 AP5Z1 PROCA1 GPAA1 VPS9D1 MXD4 PCYT2 ILRUN MZT2B SCARA3 SCT PIGQ TYK2 GNB2 MCRIP2 ZNF414 METTL9 RTKN POU2F2 RELA ARHGEF2 PAK4 MSRB2 LMNB2 EVC2 COL6A1 PKN1 PGLS GDNF ADAP1 SUN2 CRIP2 AHNAK TTLL11 ANKS6 HPCAL1 THOP1 GOLGB1 D2HGDH PTH1R JUP HNRNPAB FKBP2 KIF1C ZNF384 ELAVL1 MTG2 TSPYL2 MRPL28 SAP25 CECR2 MVP DECR2 RNF44 CD248 KLHL26 SDF4 MARCKS LIMCH1 TMEM102 UROS KANK3 SCNN1B ECHDC3 BCL7C CUX1 RAB3IL1 RHOF GDPD5 NFIX CCDC102A SQSTM1 GMEB2 AKAP8 SLC25A25 LPGAT1 ITPR2 NFKBIL1 GNL1 PRKAR2A ZNF512B POLR1G AKAP9 PARD6A CCDC191 DCAF15 CNTLN SAFB2 ZNF395 CTDP1 TSC2 NFIC CACTIN H2AZ2 NDUFV1 PTPN11 HDAC11 SLC25A23 GHDC LLGL2 MARK2 PLA2G4B EHD2 MAN1A2 FAM167A MAP2K2 FARP1 WDR74 DAPK3 CDK12 CFAP410 ANTKMT TSR3 SNX27 WFIKKN1 ECPAS PCBP4 NKD2 GALK1 SLC25A29 TOPBP1 BAZ2A AXIN1 CHD8 UPF2 ZDHHC8 PPP6R2 SOCS3 CEP131 YLPM1 PARD3B LRCH4 PAF1 HECTD3 CAVIN1 PRRC2B PICK1 TRIM72 CEBPD SF3A2 PRKCZ USP20 NEURL3 ARHGAP35 BRD9 CXCL3 SMARCC2 CLIC3 KIAA0930 KRT19 CDK10 ITPK1 SSBP4 VASP CYP21A2 FEZ2 NDOR1 NECTIN2 MYO18A NUDC FBF1 FAM89B ZNF444 SYTL1 ARMC6 FERMT2 CIZ1 IER3 NOC2L AHCYL1 LTBP3 FAAP20 DDAH2 GSK3B PLEKHG2 TMEM175 GADD45GIP1 RNF187 ZBTB22 MBOAT7 LRRC14 RIPOR1 TAOK3 FAM50A NPRL3 KDM2A AP1B1 MACO1 UBN2 TCF7L1 NUMBL COL1A1 EHMT1 AJAP1 VPS18 TRIM28 MEPCE TMEM205 PURB MDN1 VASN PCBP3 MIB2 MTA1 PEX11G TUBGCP6 PEX26 VARS1 DAZAP1 FKBP4 CHD4 ZNF787 TRIP6 DHX37 MRC2 RAD23B ANKRD11 RASAL2 BOK GLI4 RBM42 GPATCH4 GLI2 GUCY1A2 ALKBH4 DTX2 C16orf95 GSE1 CLTA ABCA2 PCBP1 MECP2 POMT2 SMURF1 R3HDM4 BCL3 ZNF524 LSR ARHGEF12 PHF20L1 IPO13 EGFR GAS6 SURF6 SLC4A2 PKDCC NIPBL METTL26 FLNA PHKA2 ATF5 POU2F1 TNK2 CDAN1 EEA1 UBTF HEXIM1 NCOR1 TEPSIN PPP1R13L EFEMP2 DNAJC1 TJP3 PPP1R9B RRBP1 TMEM160 CRIP1 CYP11A1 ROCK1 ANKLE2 SORBS3 RAB11FIP2 HS3ST3B1

Column: 42003_2021_1829_MOESM5_ESM.xlsx-Data_S3E-Unnamed_2
Caption: RNA sequencing was carried out from a lung biopsy from juvenile macaques (n = **3**)  Supplementary Data 3
Genes (14): COL6A2 FURIN COL13A1 COL16A1 COL12A1 COL6A1 COL9A1 COL4A4 COL1A1 MMP15 COL1A2 COL4A2 COL5A1 MMP14

Column: 42003_2021_1829_MOESM5_ESM.xlsx-Data_S3F-Unnamed_2
Caption: RNA sequencing was carried out from a lung biopsy from juvenile macaques (n = **3**)  Supplementary Data 3
Genes (13): CCNK MEN1 NCOR1 FURIN PARD3 PARP1 SKIL PARD6A PMEPA1 PPP1R15A PRKCZ SMURF1 STUB1

Column: 42003_2021_1829_MOESM5_ESM.xlsx-Data_S3G-Unnamed_2
Caption: RNA sequencing was carried out from a lung biopsy from juvenile macaques (n = **3**)  Supplementary Data 3
Genes (78): PPP1R2 NRAS P4HA3 TCEANC FGD2 IL6R DTX3L PPP3CA TDRD12 MAX PPP6R3 CEP192 YWHAG CCL5 SLC71A2 IST1 TCTN3 CYB561A3 TMEM37 ATIC RAP1GDS1 WBP1L RELL1 FAM199X MAPRE1 HDAC1 HSH2D GZMB LIN7C ZNF707 CXCL10 IFIT1 ABHD17B GRAMD2B AMMECR1L TMC7 TLR2 STPG2 SUMF2 ST6GAL1 LGALS8 ERAP1 MX2 ADRB1 BMP3 METTL17 EFCAB11 MX1 CD47 CD74 LMAN2L USP18 AXL L3MBTL3 PEX13 GGA2 ADAM17 SUV39H2 NRIP1 KBTBD2 RGS7 DLL4 RAB37 FAM111A TANK SH2B3 FOXJ3 INTS4 GNAQ TWSG1 MS4A4E MMAA SRPK2 IFIT2 LILRA2 RIN2 SCIMP PTPN4

Column: 42003_2021_1829_MOESM5_ESM.xlsx-Data_S3H-Unnamed_2
Caption: RNA sequencing was carried out from a lung biopsy from juvenile macaques (n = **3**)  Supplementary Data 3
Genes (85): TBCB CCDC97 NR4A2 SGF29 PTPMT1 SEPTIN5 THAP7 GRIN2C MICU3 MT-ATP6 RANBP1 SPAG7 SIVA1 SFI1 FAM167B ALOX15 PTP4A3 TP53I13 PPP1R14A MT-ND4 MYOCD TSPO NUDT16 EGFL7 DGCR6L ZNF511 MSLN FLYWCH2 CAVIN3 UBXN1 MBLAC1 POLD4 CDC37 SEC61B RPS15 SLC39A13 CHERP MRPS26 NT5C3B COMTD1 GADD45G BMP8A CXCL14 TMPRSS9 LSM4 DES AP5B1 RSPO1 ABCA7 ECSIT PAOX IGFBP6 NEFL ATOH8 U2AF1 CBR1 FUOM TMED1 GET4 PKN3 SERPINF1 SLC27A6 UCHL1 CNTN3 JMJD4 COPE ZFHX4 CCDC107 TRIP10 SCAND1 LTB ATAD3A SLC52A2 CIAO3 PRSS16 FRMD3 FADS2 MT-ND1 HEBP2 EFNB1 POLE4 NAPRT GPS1 RRAS AREG

Column: 42003_2021_1829_MOESM5_ESM.xlsx-Data_S3I-Unnamed_2
Caption: RNA sequencing was carried out from a lung biopsy from juvenile macaques (n = **3**)  Supplementary Data 3
Genes (89): MUC15 EMC7 TXNDC12 GSKIP GEMIN2 SPATA17 SLC31A1 ANKMY2 SMIM15 PPOX POLR3F STMN2 SLC4A1 ERLEC1 BTF3L4 CHST4 ADGRF1 ZNF14 MTAP TMEM14A EDIL3 CLEC3A C11orf16 MTERF3 TEKT1 DPH3 FAM3D TNFSF18 DHRS7 CCDC90B SLC44A4 FAAH2 PRSS23 FMOD SSBP2 POGLUT2 MEPE TAF9 ABCE1 EIF5A2 CDS2 ESAM ENPP3 TOM1L1 FCER1A SKP1 RSPH9 GEM PDIA3 MAOA ANG CTSL UGT8 BTBD3 CHORDC1 ZFAND1 TUBE1 PCCA NUCB2 SERPINB7 FABP4 ANGPTL5 THNSL1 CCL11 DNAAF1 COQ6 DYNLT5 PLAT HMGN4 FUT2 PSMD13 GYG1 EIF3E RERGL SFT2D1 NKIRAS1 ERGIC2 ZNF571 HPGD AIG1 AKR1B10 ECHDC1 IQCC CTHRC1 SRSF7 SPAAR HYAL2 SEC13 CNTNAP2

Column: 42003_2021_1829_MOESM5_ESM.xlsx-Data_S3J-Unnamed_2
Caption: RNA sequencing was carried out from a lung biopsy from juvenile macaques (n = **3**)  Supplementary Data 3
Genes (155): SH3GLB2 POLR1A CD2AP SYNGR3 WIPI2 FOXA2 MED25 SMARCD3 LONRF3 ARHGEF12 ENTREP1 TBCD RERE BRD4 CDK6 LARP4B KMT2B SKI PLCB2 LRRC45 TRPM4 FAM193A NCKAP5 RNF44 FAM133A IQSEC1 SLC15A3 LPIN2 JUN HDGF SRGAP2 UBQLN4 ROCK1 PARP1 SEC16A PTPN1 RXRB MIB1 PTP4A2 TIGAR ANKRD26 PRR5 UPF2 HBEGF NUMA1 CDC42EP1 HCFC1 SLC16A3 RBM47 SHB CDKL5 SLK TMEM203 GUCY1A2 EFHD2 DTX1 TRIM44 ERICH1 DNMT1 CAMK1D TRIM41 SON LRRFIP1 NFKBIE DDR1 ZNF503 HOMER1 CAVIN1 POU2F1 COL4A3 EP400 MACO1 ZBTB22 FHOD1 MORC2 SRSF4 CHD8 PHF20L1 NSD2 RRP1 NSD3 TAF10 SSRP1 VEGFA IFNGR2 SPOCK2 ITPK1 LMTK2 NCOR2 ITPR3 PAK2 PYGO2 TTYH3 TNRC6C FAM89B PHF10 ZBTB7A MYRF AQP5 WDFY2 SHISA4 TAOK3 CIC ECPAS TOP1 CEP295 GNAI2 AFF4 FNBP4 PABPC4 APC CMTM3 FMNL3 SH3GL3 B4GALT2 HIP1R R3HDM4 CTDNEP1 NIPBL SCARA3 MYO5A RB1CC1 MYO1B PPTC7 SMURF1 TRIM8 VPS13C TAOK1 MED13L PTPN18 TIAM1 CREBBP ITSN2 MISP ZNRF3 SRC MAGI3 WASF2 FOXP4 MEPCE HNRNPD SMAD9 SOX4 CYP2D6 VASP ZDHHC14 SPPL3 THRA FILIP1 CKAP4 KPNB1 UTRN FAM110B MARF1 REPIN1

Column: 42003_2021_1829_MOESM5_ESM.xlsx-Table_S3K-Unnamed_2
Caption: RNA sequencing was carried out from a lung biopsy from juvenile macaques (n = **3**)  Supplementary Data 3
Genes (94): CLEC4A TRDMT1 KCNJ2 FCGR2B PTAFR CASP12 TMEM140 SCPEP1 ARHGAP25 COX15 LCP1 NARS1 TNFRSF11B OAS1 RNF114 CDCA7 NECAP1 RNF4 SGPL1 MARCHF1 PPT1 SERPINB5 TAPBP CCRL2 NONO EED DHRS9 CTBS SMPDL3A MARS1 COPB2 SLAMF6 RTCB CD40 CDC42SE1 PIGR AGA P2RX4 PSMA5 EDEM2 KIT TEFM TM6SF1 NHLRC3 HEXA ADGRE1 G3BP1 CLEC12A B2M SLC38A6 ALOX5AP LRR1 ACSL5 SOAT1 NSF ARF4 C3AR1 SDHB CTSS GCNT1 PRCP CHI3L1 PRPF4 TLR1 ABI1 WARS1 GLA VDAC2 PDIA6 RNF34 CD44 GIMAP4 ERO1A AGTRAP DERL2 AKR1A1 AIM2 FCGR1A M6PR GBP7 SLC31A2 CPQ SDHAF2 STT3A RNFT1 SH2D1A GNPDA1 NAIP SRGN PSMA3 ATP6V1B2 FPR2 IFNAR2 PSAP

Column: 42003_2021_1829_MOESM5_ESM.xlsx-Table_S3L-Unnamed_2
Caption: RNA sequencing was carried out from a lung biopsy from juvenile macaques (n = **3**)  Supplementary Data 3
Genes (74): FRY BMX ERI3 RAB33B MYCT1 NQO1 PIGG CD46 PLPP1 SPARCL1 PECAM1 RNASE4 MMUT LEPR GULP1 TSPAN2 POGLUT2 TSC22D1 ACADSB MAGEH1 TMEM100 ILK CD36 LRRC4C GABARAPL2 CNST CLEC3A S1PR1 NDUFA9 EDNRB FAM221A DECR1 ARMCX1 ARL3 SGCE HPGD ACVRL1 FAM120B ZNF322 SPTLC1 ARRDC3 KLHDC1 TMEM236 PLS3 GLT8D1 RAPGEF4 LURAP1L TEK EIF4A2 PRPF18 BCHE ADGRF5 ZNF7 MAMDC2 CLIC4 DDX47 MCCC1 EMCN SLCO2A1 FGF7 CNOT8 TOM1L1 MEIS1 CLK4 ADGRL4 MAOA KDR BBS9 CLK1 TGFB2 ESAM TCP11L2 GJA5 OMD
